Paper: PMC12007686
Gene lists read by software from the paper's tables and supplementary files (Rummagene). Names were converted to human gene symbols, whatever the organism studied; row order is not kept.

Column: iovs-66-4-32_s001.pdf-2-Unnamed_0
Genes (11): RPS16, RPS19, RPS18, RPS21, RPS25, RPS13, RPS23, RPS17, RPS15, RPS20, RPS24
